Paper: PMC9886283 (part 116 of 238)
Gene lists read by software from the paper's tables and supplementary files (Rummagene). Names were converted to human gene symbols, whatever the organism studied; row order is not kept.

Column: Table1.XLSX-target_module_dn_symbol-Unnamed_72
Caption: Click here for additional data file
Genes (2375): A2M AAGAB AAR2 AARS1 AATF ABCA3 ABCA6 ABCC3 ABCD1 ABCD2 ABCF3 ABHD10 ACACA ACADS ACADVL ACAN ACAT1 ACD ACOT13 ACOT9 ACSF2 ACSL1 ACSL5 ACSM3 ACTL6B ACTN1 ACTN3 ACTN4 ACTR1B ACVRL1 ADAM22 ADAM8 ADAMDEC1 ADAMTS2 ADAMTSL2 ADAP1 ADCY7 ADD1 ADD2 ADGRA2 ADH1C ADH5 ADISSP ADK ADM ADSS2 AFG3L2 AGA AGBL5 AGFG1 AHI1 AIM2 AK2 AKAP10 AKIRIN1 AKR1A1 AKR1B1 AKR7A2 AKT1 AKT3 ALDH3A1 ALDH6A1 ALDOA ALDOC ALG3 ALPK1 AMDHD2 AMIGO2 AMOT AMPD1 AMPD3 AMZ2 ANAPC1 ANAPC13 ANGEL1 ANGPTL7 ANKMY1 ANKRD12 ANKRD2 ANKRD26 ANKRD28 ANKRD46 ANO2 ANO3 ANP32A ANP32B ANP32E ANPEP ANTKMT ANXA2 ANXA7 AOC2 AP1B1 AP2M1 AP3B2 AP5Z1 APAF1 APLP1 APOBEC3G APOBR APOC1 APOO AQP3 AQP7 AQR ARF1 ARF4 ARF5 ARFIP1 ARFIP2 ARHGAP1 ARHGAP22 ARHGAP32 ARHGAP4 ARHGAP45 ARHGEF11 ARID3B ARID5A ARL1 ARL2 ARL4C ARL6IP5 ARMC6 ARMC9 ARNT2 ARPC1B ARPC3 ARPC5 ARPP19 ARSB ASAP1 ASB6 ASCC3 ASF1A ASL ASNSD1 ASPH ASPN ASPSCR1 ASS1 ASXL1 ATAT1 ATF1 ATF5 ATF6 ATG3 ATMIN ATP11B ATP13A3 ATP1A2 ATP1B1 ATP2B4 ATP5F1D ATP5IF1 ATP5MC1 ATP5MC3 ATP5ME ATP5MG ATP5PD ATP5PO ATP6V0B ATP6V0E1 ATP6V1C1 ATP6V1E1 ATP6V1F ATPAF2 ATRAID ATRNL1 ATXN7L3B AURKA B2M B3GALT2 B3GNT4 B4GALNT1 B4GAT1 BACE2 BAD BAG2 BAG3 BAIAP3 BANF1 BAZ1A BAZ1B BBOX1 BBS9 BCAM BCKDHB BCL2L1 BCL2L11 BCL7B BCLAF1 BECN1 BEND5 BICD2 BICRAL BIRC3 BIRC5 BLCAP BLM BLMH BLTP2 BLTP3B BMI1 BNC1 BNIP2 BNIP3L BOP1 BORA BPNT2 BRCA1 BRD8 BRINP1 BRSK2 BSN BTG2 BTN2A1 BUB1 BUB1B BYSL C10orf88 C11orf24 C12orf43 C14orf93 C1QBP C1RL C2CD2 C2CD3 C2CD5 C2orf68 C3AR1 C4BPB C9orf40 CA4 CA5B CA6 CAAP1 CAB39 CACFD1 CACNA1A CACNA1C CACNA2D3 CACNB4 CACNG2 CADM3 CALCRL CALU CAMKV CAMTA2 CANT1 CAPN10 CAPN11 CAPNS1 CAPZA1 CAPZB CARD14 CARD9 CARM1 CASC3 CASKIN2 CASP3 CASP5 CASP7 CASP9 CASQ1 CAST CAVIN1 CBR3 CBX4 CCDC106 CCDC134 CCDC177 CCDC186 CCDC59 CCDC68 CCDC69 CCDC85B CCDC86 CCDC90B CCL11 CCL13 CCL16 CCN1 CCNA2 CCNB2 CCND3 CCNE2 CCNF CCNG1 CCNI CCNJL CCR4 CCT2 CCT5 CCT6A CCT7 CD151 CD1E CD2 CD209 CD22 CD247 CD27 CD320 CD69 CD74 CD81 CD83 CDC123 CDC20 CDC25A CDC25B CDC37L1 CDC42 CDC5L CDC7 CDCA3 CDH15 CDH2 CDH9 CDIP1 CDK10 CDK19 CDK2 CDK2AP1 CDK3 CDK4 CDK5R2 CDK5RAP3 CDKN2D CDKN3 CDO1 CDON CDR2L CDT1 CEBPB CEMIP2 CENPA CENPF CENPI CENPM CENPN CEP162 CEP295 CEP55 CEP85 CERS6 CETN3 CETP CFAP20 CFAP46 CFDP1 CGRRF1 CHAC1 CHAF1A CHAF1B CHCHD2 CHEK2 CHERP CHI3L2 CHMP2A CHMP4A CHMP5 CHMP7 CHPT1 CHRD CHRNA10 CHST1 CIB2 CIDEA CIRSR CIT CKAP4 CKS1B CLDN15 CLDN5 CLDND1 CLEC16A CLIC1 CLIC4 CLINT1 CLIP1 CLK2 CLK4 CLPB CLSTN1 CLTB CLTC CLU CLUL1 CMA1 CMC2 CMTM6 CNDP2 CNNM1 CNOT3 CNOT7 CNP CNPPD1 CNR2 COA1 COASY COBLL1 COG4 COIL COL13A1 COL17A1 COL1A2 COL4A5 COL8A2 COLGALT1 COLQ COMMD10 COMMD4 COPB2 COPE COPS3 COPS7B COPZ1 COQ2 CORO2A CORT COX4I1 COX6B1 COX8A CPE CPNE1 CPNE3 CPSF1 CPSF6 CPVL CRABP2 CREBBP CREBL2 CRISPLD2 CRK CRYZ CSF1 CSF2 CSGALNACT2 CSK CSNK1A1 CSNK1E CSNK2A1 CSNK2A2 CSPG4 CSRNP2 CST3 CTNNBL1 CTNND1 CTNS CTPS1 CTR9 CTSD CTSG CTSK CTSL CTSZ CUEDC2 CUL1 CXADR CXCL14 CXCL3 CXXC4 CYC1 CYP20A1 CYP3A4 CYP46A1 CYP4F11 CYP51A1 CYP7A1 CYP7B1 CYREN CYTH1 DAGLA DALRD3 DAPK1 DBF4 DBF4B DCAF4 DCAF8 DCPS DCTN6 DCTPP1 DCUN1D4 DCX DCXR DDAH1 DDB2 DDHD2 DDO DDX18 DDX31 DDX46 DDX56 DEDD DEK DENND1B DENND2A DENND4B DEPDC5 DERA DET1 DFFB DGCR2 DGKQ DGUOK DHCR24 DHX16 DHX40 DIMT1 DIP2A DIPK1A DIPK2B DKC1 DKK3 DLD DLG5 DLGAP1 DLGAP5 DLST DMAC2L DNAAF2 DNAJA1 DNAJB1 DNAJB5 DNAJC11 DNAJC17 DNAJC22 DNAJC28 DNAJC6 DNAJC7 DNAJC9 DNAL4 DNALI1 DNASE1 DNM1L DNMT1 DNPH1 DOCK9 DOK3 DOP1B DPT DPYSL2 DRAP1 DRC3 DRC4 DSC1 DSC3 DSTN DTL DTYMK DUS1L DUS4L DUSP12 DUSP14 DUSP4 DUSP6 DUT DYNC1H1 E2F4 E4F1 EAPP EBF2 EBNA1BP2 EBP ECHS1 ECPAS ECSIT EDA EDF1 EDN1 EEF1A1 EEF1B2 EEF1D EEF1E1 EEIG1 EFHC1 EFNA1 EFNB1 EFNB2 EFS EGLN1 EHD1 EIF1 EIF2AK1 EIF2B2 EIF2B5 EIF2D EIF2S1 EIF3B EIF3F EIF3H EIF3I EIF3L EIF4A1 EIF4A3 EIF4B EIF4EBP1 EIF4G2 EIF4H EIF5 EIF5B ELAC2 ELF2 ELMO3 ELN ELOVL5 ELOVL6 ELP4 EMC6 EMC8 ENDOU ENG ENGASE ENOPH1 ENTPD1 ENTPD6 ENTREP2 EPB41L2 EPB41L5 EPHA2 EPRS1 EPS8 ERAP1 ERBB3 ERBIN ERC1 ERC2 ERCC1 ERCC8 ERG28 ERH ERICH1 ERLIN1 ERO1B ERP29 ESD ESM1 ESR1 ESRRG ETFB EXOC7 EXOSC2 EXOSC7 EXOSC8 EXOSC9 EXTL3 EYA1 FA2H FAAP100 FABP6 FABP7 FAHD2A FAM110D FAM111A FAM149B1 FAM168A FAM20B FAM216A FAM3A FANCE FANCG FANCI FANCL FASN FASTKD5 FAU FBL FBXO2 FBXO5 FBXO9 FBXW7 FCER1G FDFT1 FEN1 FERRY3 FES FFAR3 FGD2 FGF14 FGF7 FGFBP1 FGR FHL2 FHL5 FIRRM FJX1 FKBP11 FKBP3 FKBP9 FKBPL FLOT2 FLT4 FMNL1 FMO2 FMR1 FN1 FNTA FOCAD FOSL1 FOXD2 FOXG1 FOXI1 FOXM1 FOXN3 FOXO1 FOXO3 FPR3 FRMPD1 FUS FUT6 FUT9 FXR1 FXR2 FXYD6 FZD10 G3BP1 G3BP2 GABPB1 GABRA2 GABRA4 GABRA5 GABRD GABRG3 GABRP GADD45A GALE GANAB GATD3 GBP2 GBX2 GCKR GCLM GDE1 GDF15 GDPD3 GET1 GFAP GFUS GGCT GGT5 GHITM GINS1 GINS2 GIPC1 GIT1 GJB1 GJC2 GLB1 GLE1 GLOD4 GLRX GLRX2 GLRX3 GLS GLS2 GLT8D1 GMNN GMPPA GMPR2 GNA13 GNAI2 GNAO1 GNAS GNE GNG12 GNG13 GNG5 GNL2 GNL3 GNPDA1 GNRH1 GOLGA5 GOLT1B GP5 GPAA1 GPC5 GPI GPM6A GPM6B GPN1 GPN3 GPR107 GPR135 GPR143 GPR153 GPR20 GPR3 GPR37 GPR37L1 GPR4 GPS1 GPX4 GRAMD1B GRAP GRB14 GRIA4 GRIK4 GRIN1 GRPEL1 GRWD1 GSK3A GSTK1 GTF2A2 GTF2B GTF2E2 GTF2F1 GTF2H5 GTF3C5 GTPBP2 GUSB GZMH H1-10 H2AC6 H2AX H2AZ1 H2BC5 H2BC9 HACL2 HAPLN2 HAS1 HAT1 HAUS4 HAUS6 HBP1 HCN2 HDAC1 HDAC2 HDAC6 HDC HDDC2 HEATR1 HEATR6 HES2 HGD HGH1 HHAT HIGD1A HIGD2A HIVEP2 HJURP HK1 HLA-DOA HLA-DOB HLTF HLX HMGB1 HMGB2 HMGCS1 HMGN2 HMGN3 HMGXB3 HMMR HNRNPA0 HNRNPA1 HNRNPAB HOMER3 HOXA10 HOXA11 HOXC10 HPF1 HPSE2 HRAS HRC HRH3 HRK HS2ST1 HSD17B10 HSD17B11 HSD17B14 HSD17B7 HSDL2 HSF1 HSP90B1 HSPA1A HSPA6 HSPA8 HSPB1 HSPE1 HYAL3 HYI IARS2 ICAM5 ICOSLG ID3 IDI1 IER3 IFI16 IFIT2 IFRD2 IFT140 IFT22 IGF1R IGF2R IGFBP6 IGSF1 IKBKE IL10 IL11 IL1B IMPA2 IMPDH2 INA INCENP ING4 INPP5A INSIG1 INSM1 IQCE IQGAP1 IQSEC2 IRF5 IRF6 IRF7 IRS2 ISOC1 ISOC2 IST1 ITGA1 ITGA10 ITGA2 ITGA8 ITGAE ITGB1BP1 ITGB5 ITGB7 ITM2B ITM2C ITPR2 JADE2 JAM2 JARID2 JCAD JHY JMJD4 JMJD6 JPT1 JRKL JTB JUND KANSL1L KARS1 KAT2A KAT8 KATNB1 KCNA1 KCNAB3 KCNB1 KCNC1 KCNC4 KCND1 KCNH6 KCNJ2 KCNJ3 KCNJ4 KCNJ9 KCNK15 KCNK3 KCNMB2 KCTD5 KDELR2 KDM2A KDM3A KDM4B KDM4D KDM6A KDM7A KDSR KHDRBS1 KHNYN KIAA0232 KIAA0319 KIF11 KIF17 KIF18B KIF1A KIF20A KIF20B KIF23 KIF2C KIF4A KIF5A KIFBP KIFC1 KLF13 KLHL24 KLHL29 KLRB1 KLRC3 KLRD1 KPNA2 KPNB1 KREMEN2 KRT10 KRT18 KRT37 KRT7 KTN1 L3MBTL1 LAIR1 LAMA3 LAMB2 LAMB4 LAMC1 LAMP1 LAMP3 LAP3 LARP4B LARP6 LASP1 LAT2 LBH LBR LCMT1 LCMT2 LCOR LCP1 LDAF1 LDHB LEPR LGALS1 LGALS3BP LGALSL LGMN LHCGR LHX2 LIG1 LIG3 LIG4 LILRA5 LIPA LITAF LLGL1 LMAN2L LMBRD1 LMF1 LMNB1 LMTK1 LNPEP LONP1 LONRF3 LPCAT1 LPCAT3 LPGAT1 LRP1 LRP10 LRPAP1 LRRC32 LRRC47 LRRC8E LSM14A LSM14B LSM3 LSM5 LSM7 LSS LST1 LTA4H LUC7L LUM LY6E LYPLA1 LYZ MACF1 MACIR MACO1 MADCAM1 MAGED2 MAOA MAP2K3 MAP3K10 MAP3K13 MAP3K5 MAPK6 MAPK8IP1 MAPK9 MAPKAP1 MARCKSL1 MAST2 MAT2B MATK MATR3 MAX MAZ MBD2 MBOAT2 MBOAT7 MC4R MCCC1 MCL1 MCM10 MCM3 MCM4 MCM7 MCM9 MCMBP MCOLN3 MCPH1 MCTS1 MCUB MCUR1 MDH1 MEAF6 MED15 MED17 MED20 MED22 MED27 MED9 MEGF6 MEGF8 MEIS2 MELK MEOX1 MEST METAP1 METAP2 METRN METTL17 METTL9 MFAP1 MFAP2 MFAP3 MFAP3L MGAT4B MGAT4C MGLL MGP MGRN1 MGST2 MID2 MIF MILR1 MIS18A MKNK1 MKRN1 MKRN2 MLEC MLH1 MLX MLXIPL MMACHC MME MMP27 MMP28 MMRN2 MNAT1 MNDA MOB1A MOCS1 MOGS MON1B MOSPD1 MOSPD2 MPHOSPH6 MPST MPZL2 MRC2 MRFAP1L1 MRNIP MRPL12 MRPL13 MRPL15 MRPL17 MRPL19 MRPL23 MRPL24 MRPL42 MRPL49 MRPL9 MRPS10 MRPS12 MRPS16 MRPS27 MRPS33 MRPS34 MRPS35 MRPS7 MRS2 MRTFA MS4A4A MSL1 MSR1 MSRB1 MSRB2 MT1F MT2A MTAP MTCH1 MTERF3 MTG1 MTHFD1 MTHFD2 MTIF2 MTM1 MTMR2 MTUS2 MUTYH MVB12B MVK MVP MXD1 MYC MYCBP MYCL MYDGF MYH14 MYH7B MYH9 MYL12A MYL12B MYO16 MYO1D MYO6 MYO7A MYOC MZB1 NAA40 NAA50 NACA NAGLU NALF2 NAP1L1 NASP NAT10 NAT9 NCAM1 NCAPG NCAPG2 NCAPH NCBP1 NCDN NCF4 NCK2 NCOA1 NDC1 NDRG3 NDRG4 NDUFA3 NDUFB2 NDUFB3 NDUFB4 NDUFS1 NDUFS6 NDUFS8 NEB NECAP1 NECTIN2 NEIL3 NEK7 NELFCD NENF NEO1 NES NET1 NETO2 NF1 NFKBIL1 NGDN NGF NHERF1 NHERF2 NHLH1 NHP2 NIPA2 NIPSNAP1 NIPSNAP2 NIPSNAP3B NISCH NIT1 NKAIN1 NKG7 NLRP2 NME4 NMU NNAT NNT NOC2L NOC4L NOD1 NOL3 NOL6 NOL8 NOL9 NOLC1 NONO NOP16 NOP56 NOTCH1 NPC1 NPEPL1 NPIPB3 NPLOC4 NPM3 NPTX2 NPY NPY1R NR1D2 NR3C2 NR4A3 NR6A1 NRBF2 NRBP1 NRDC NRDE2 NRG2 NRGN NRN1 NRP2 NSD2 NT5DC2 NTAQ1 NUCB1 NUCKS1 NUDCD3 NUDT2 NUP107 NUP133 NUP155 NUP188 NUP205 NUP210 NUP37 NUP43 NUP62 NUP88 NUP93 NUSAP1 OARD1 OAZ2 ODC1 ODR4 OIP5 OLFML2A OPCML OPLAH OPN3 OR10H3 OR12D2 ORC3 ORMDL2 OSBPL10 OSBPL3 OTUD3 OTUD4 OVOL1 OXA1L OXCT1 OXSM OXSR1 OXTR P2RX5 PAFAH1B1 PAFAH1B3 PAICS PAIP2B PAK4 PALB2 PAM16 PAOX PAPOLG PAPPA PAPSS2 PARG PARL PARN PARP11 PARP2 PARP4 PARP6 PARPBP PATZ1 PBK PC PCBD1 PCBP1 PCBP3 PCBP4 PCCB PCDHA9 PCDHB6 PCDHGA3 PCGF3 PCLAF PCLO PCM1 PCNA PCNX2 PCSK5 PCYOX1L PCYT1B PDCD11 PDCD4 PDCD5 PDE1B PDE5A PDE6B PDGFRA PDHX PDIA2 PDK3 PDPK1 PDPN PDSS1 PDXK PDZK1IP1 PEBP1 PEG10 PEMT PEX3 PFAS PFDN5 PFKL PFN1 PGAM1 PGAP3 PGF PGK1 PGM1 PGM3 PGM5 PGPEP1 PGRMC1 PHACTR4 PHB1 PHF20 PHF20L1 PHGDH PHKB PHKG1 PHLPP1 PI4K2A PIDD1 PIGF PIGH PIK3C2B PIK3CA PIK3R4 PIK3R5 PIKFYVE PIN1 PIP4K2B PIP4K2C PITPNB PITRM1 PITX1 PKD1 PKIG PKM PKMYT1 PKN1 PKP3 PLA2G4A PLA2R1 PLBD1 PLCL1 PLD2 PLEKHB2 PLEKHG6 PLEKHH3 PLEKHO1 PLEKHO2 PLK1 PLN PLPBP PLPP3 PLPPR4 PLS3 PLTP PLVAP PLXNA3 PLXNB1 PMEPA1 PMM1 PMM2 PMP2 PMPCA PMPCB PNMA2 PNP POFUT2 POLD1 POLD4 POLDIP2 POLE2 POLH POLQ POLR1C POLR2C POLR2D POLR2G POLR2I POLR2L POLR3D POLR3K POP4 POP5 POT1 PPA1 PPA2 PPAT PPCS PPIA PPIC PPIH PPL PPM1E PPM1G PPP1CC PPP1R12A PPP1R37 PPP1R7 PPP1R8 PPP1R9A PPP2R1B PPP2R2A PPP2R3A PPP2R3C PPP2R5A PPP2R5E PPP4C PPP4R2 PPP6C PRAF2 PRC1 PRDM1 PRDX1 PRDX2 PRDX3 PRDX4 PRDX6 PREB PRELID3A PRELID3B PREPL PRKAB2 PRKAR1B PRKCG PRKCI PRKDC PRKG1 PRMT5 PRORP PROS1 PRPF31 PRPF39 PRPF4 PRR3 PRSS16 PRSS23 PRSS53 PRUNE1 PRUNE2 PSAT1 PSD PSEN2 PSIP1 PSMA3 PSMA4 PSMA7 PSMB4 PSMB5 PSMB7 PSMC3 PSMC4 PSMC6 PSMD1 PSMD12 PSMD13 PSMD14 PSMD3 PSMD4 PSMD9 PSME2 PSME3 PSMF1 PSMG1 PSMG2 PTAFR PTBP1 PTBP2 PTBP3 PTER PTGER2 PTGFR PTGIS PTH1R PTK2 PTK2B PTK7 PTN PTPN11 PTPN7 PTPRB PTPRCAP PTPRF PTPRK PTPRN2 PTTG1 PUF60 PUS7 PWP1 PYGL PYGM QDPR QTMAN R3HCC1 R3HDM2 RAB11FIP5 RAB1B RAB23 RAB5IF RACGAP1 RACK1 RAD9A RADX RAE1 RAF1 RAI14 RALB RALY RALYL RAMP2 RAN RANBP2 RANBP6 RAP1A RAP2B RAPGEF2 RAPGEF3 RAPGEF4 RAPGEFL1 RARRES2 RARS1 RASA1 RASAL1 RASGRP2 RASSF2 RASSF8 RBBP4 RBBP7 RBBP8 RBFOX1 RBM14 RBM15 RBM15B RBM19 RBM23 RBM4 RBM41 RBM42 RBM4B RBM6 RBMS3 RBP4 RBPMS RCBTB1 RCBTB2 RCN2 RDH11 RDH14 REEP4 REEP5 RELN REPS2 RER1 RETREG2 RETREG3 RFC2 RFC4 RFNG RFX3 RGP1 RGS11 RGS12 RGS14 RGS19 RGS3 RGS5 RHBDF1 RHCE RHOQ RHOT1 RIC3 RIDA RIMS3 RIOK3 RIOX2 RIPK1 RIPK4 RLN2 RMI1 RNASEH2A RND3 RNF114 RNF115 RNF128 RNF167 RNF19A RNF216 RNF220 RNF31 RNF39 RNF44 RNGTT RNH1 RNMT RNPEPL1 RNPS1 ROGDI RPA1 RPA3 RPGR RPIA RPL11 RPL14 RPL15 RPL18 RPL19 RPL22 RPL23A RPL26L1 RPL27 RPL28 RPL29 RPL3 RPL30 RPL31 RPL32 RPL35 RPL35A RPL36 RPL37 RPL38 RPL4 RPL6 RPL7 RPL7A RPL8 RPLP0 RPLP1 RPLP2 RPP30 RPS14 RPS15A RPS19 RPS20 RPS23 RPS27 RPS27A RPS27L RPS29 RPS3A RPS4X RPS4Y1 RPS6KB1 RPS7 RPSA RRAGD RRM2 RRP1B RSAD1 RSPH14 RTCB RTF1 RTL8C RTN2 RTRAF RUNDC3A RUNX2 RUNX3 RUSF1 RWDD2B S100A10 S100A11 S100A4 S1PR1 S1PR5 SAC3D1 SACK1E SACS SAFB2 SAMM50 SAR1A SART3 SCAMP5 SCAND1 SCAPER SCARB1 SCD SCFD1 SCGB1D2 SCN1B SCN2B SCN3A SCN7A SCNN1D SCP2 SCRN1 SDHB SDR39U1 SEC11A SEC13 SEC23A SEC23IP SEC24C SEC61A1 SEC61B SECISBP2 SECISBP2L SEH1L SELENBP1 SELENOT SELENOW SEMA3A SEMA3B SEMA3G SEMA4D SEMA4F SEMA4G SEMA6A SEPHS2 SERINC3 SERPINA7 SERPINB13 SERPINI1 SET SF3A1 SF3B1 SFMBT1 SFN SFPQ SFRP4 SFRP5 SGCG SGMS1 SH2D1A SH2D3A SH3GL2 SH3GLB1 SH3PXD2A SH3TC1 SHB SHCBP1 SHLD2 SHMT1 SIK3 SIKE1 SINHCAF SIPA1 SIPA1L3 SIRPA SIRT4 SIVA1 SKA1 SKIC8 SKP1 SLAMF8 SLC12A7 SLC14A1 SLC14A2 SLC16A1 SLC19A2 SLC1A1 SLC20A1 SLC22A17 SLC22A5 SLC25A1 SLC25A11 SLC25A13 SLC25A32 SLC25A38 SLC25A4 SLC27A5 SLC27A6 SLC2A11 SLC2A4RG SLC2A5 SLC30A9 SLC31A2 SLC35A1 SLC35A2 SLC35B1 SLC37A4 SLC39A4 SLC3A2 SLC4A3 SLC52A1 SLC5A1 SLC6A1 SLC6A15 SLC6A8 SLC6A9 SLC75A1 SLC7A1 SLC9A8 SLCO2A1 SLCO3A1 SLFN12 SLIRP SLTM SMAD2 SMAD5 SMARCA1 SMARCA5 SMARCB1 SMARCD1 SMARCE1 SMC4 SMC6 SMCHD1 SMG5 SMIM8 SMUG1 SMYD5 SNAPC4 SND1 SNF8 SNRNP25 SNRPA SNRPA1 SNRPC SNRPF SNRPG SNX17 SNX24 SNX27 SNX6 SOCS7 SORBS1 SORBS3 SORCS3 SORL1 SOSTDC1 SOX3 SP1 SP140 SP4 SPATA2 SPATA7 SPDL1 SPG21 SPG7 SPINT1 SPON2 SPOP SPR SPRY1 SPRY4 SQOR SQSTM1 SRCAP SREK1 SREK1IP1 SRGAP3 SRI SRM SRP9 SRPRB SRRM2 SRRT SRSF3 SRSF4 SS18L1 SS18L2 SSBP1 SSBP3 SSH3 SSNA1 SSPN SSRP1 SSX7 ST3GAL1 ST6GALNAC4 ST7 ST8SIA3 ST8SIA4 ST8SIA5 STAM2 STAMBP STAT2 STAT5B STAU2 STIL STK17A STK24 STK25 STK3 STMN1 STMN3 STUB1 STUM STX4 STXBP2 STXBP5L STYK1 SUMO3 SUN1 SUN2 SUPT6H SUPV3L1 SUSD4 SV2A SV2B SYN1 SYNC SYNCRIP SYNE2 SYNE3 SYNGR1 SYNGR2 SYNPO SYPL1 SYT5 SZT2 TACC3 TACSTD2 TAF1 TAF5 TAF6L TAF7 TAGLN3 TANC2 TAP1 TAPBPL TARS1 TARS2 TAS2R16 TASOR TASP1 TBC1D13 TBC1D16 TBC1D4 TBC1D5 TBCB TBL1XR1 TBR1 TBX1 TBXA2R TCEAL2 TCERG1 TCF15 TCF20 TCF7L1 TCIRG1 TCN1 TCOF1 TCTA TDP1 TDRKH TEAD3 TECPR2 TEFM TEP1 TERF2IP TES TESK1 TEX14 TEX261 TFAP2A TFDP1 TFF3 TFG TFPI2 TGFB3 TGFBR2 TGFBRAP1 TGIF1 THADA THBS3 THOC1 THOC6 THYN1 TIE1 TIMELESS TIMM10 TIMM13 TIMM8B TIMM9 TIPARP TIPIN TJP2 TK1 TKT TLE1 TLL2 TLR4 TM2D3 TM4SF5 TM6SF1 TMBIM6 TMCO1 TMED10 TMED2 TMED3 TMED5 TMEM106B TMEM109 TMEM11 TMEM126B TMEM135 TMEM144 TMEM158 TMEM160 TMEM184B TMEM222 TMEM242 TMEM35A TMEM38B TMEM39A TMEM39B TMEM50A TMEM8B TMEM97 TMPO TMUB2 TMX1 TNFRSF11A TNFRSF12A TNFRSF1A TNFRSF21 TNFSF14 TNIP1 TNK1 TNNI2 TNNT1 TNS1 TNS3 TOLLIP TOM1L2 TOMM22 TOMM34 TOMM70 TOP1 TOP2A TOPORS TOX4 TP53 TP53BP2 TP53I11 TPD52L2 TPGS2 TPI1 TPM1 TPX2 TRA2B TRAF6 TRAK2 TRAM2 TRAPPC2 TRAPPC3 TRAPPC8 TRAPPC9 TRDMT1 TREM2 TREX2 TRHDE TRIB1 TRIB3 TRIM13 TRIM28 TRIM3 TRIM37 TRIM44 TRIM45 TRIM66 TRIP12 TRIP13 TRMT112 TRMT2B TRNAU1AP TROAP TRPC1 TRPM1 TRPS1 TRPV2 TSC22D2 TSFM TSKS TSN TSPAN1 TSPAN12 TSPAN15 TSPAN3 TSPAN8 TSPO TSPYL4 TSR1 TTC22 TTC28 TTC33 TTI1 TTI2 TTK TUBA1A TUBA1B TUBA4A TUBB TUBB4B TUBB6 TUBG1 TUBG2 TUBGCP3 TUFM TUSC3 TUT7 TWF2 TWIST1 TXLNA TXNDC9 TXNRD1 TYMP TYMS U2SURP UAP1 UAP1L1 UBA1 UBA5 UBA52 UBA6 UBAP2 UBB UBE2A UBE2C UBE2D2 UBE2D4 UBE2S UBE2W UBE2Z UBE3C UBN1 UBP1 UBR7 UBXN1 UBXN7 UCHL3 UCKL1 UFM1 UGCG UGDH UMPS UNC119B UNC13A UNC5B UNC93A UPP1 UQCR10 UQCRB URGCP URM1 USB1 USF2 USP19 USP2 USP25 USP27X USP36 USP8 UTP6 VAPB VASP VAT1 VBP1 VCAM1 VDAC1 VDAC3 VEGFA VGLL4 VHL VIPR1 VKORC1 VLDLR VPS11 VPS13B VPS28 VPS37C VRK1 VWA5A VWA8 WAPL WASF2 WASHC4 WBP2 WBP4 WDHD1 WDR1 WDR3 WDR45 WDR46 WDR6 WDR76 WDR82 WIPF2 WIZ WNT11 WNT4 WNT7A WSB1 WSB2 WTAP XPO1 XPO7 XPOT XRCC6 XYLT2 YARS1 YEATS2 YES1 YIF1A YKT6 YME1L1 YPEL1 YPEL5 YTHDF2 YWHAE YY1 ZBED8 ZBP1 ZBTB14 ZBTB17 ZBTB22 ZBTB24 ZBTB7B ZCCHC14 ZCCHC24 ZCCHC4 ZDHHC3 ZDHHC4 ZFHX3 ZFP30 ZFP36L1 ZFP64 ZFPL1 ZFX ZHX3 ZKSCAN1 ZKSCAN3 ZMPSTE24 ZMYM4 ZNF10 ZNF117 ZNF132 ZNF154 ZNF180 ZNF215 ZNF22 ZNF222 ZNF227 ZNF263 ZNF273 ZNF277 ZNF282 ZNF304 ZNF334 ZNF35 ZNF350 ZNF391 ZNF395 ZNF423 ZNF432 ZNF440 ZNF451 ZNF551 ZNF562 ZNF580 ZNF606 ZNF609 ZNF629 ZNF669 ZNF768 ZNF79 ZSCAN16 ZSWIM1 ZXDC ZYX
